Paper: PMC6719542
Source: Rummagene, which extracts columns of genes from supplementary tables. Genes are given as human symbols even where the study used another organism, and not in the table's order.

Column: v1.xml-Table_1-Gene
Genes (26): ENTPD5, TSPAN1, PPP1R3B, MAP2K6, PNP, RHOB, GPX3, UPK3B, PRKAB1, ELAPOR1, IGSF3, SESTD1, FERMT2, GNS, SLC22A5, CYB5R3, EIF1, TALDO1, AP2A2, ATP6V0A1, GABARAPL1, CDH1, DRAM1, SLC3A1, C12orf75, FOSL2

Column: v1.xml-Table_2-Gene
Genes (8): LIN54, PDPK1, USP31, PEX6, CORO2A, FRMD8, CSNK1G1, CCNB2
